Source: Rummagene, which extracts columns of genes from supplementary tables. Genes are given as human symbols even where the study used another organism, and not in the table's order.

Genes (67): RAD52, YARS2, STAG1, ADSS1, DDX21, HAUS2, RPS15A, PTS, TNPO3, DCUN1D5, SSH2, GMPS, SUGP2, WRN, CDK5RAP2, PEX14, BLM, ANXA7, CHAMP1, ZFX, NPLOC4, SF3B3, EI24, SASS6, NSUN3, ZNF791, MRPS18C, NUP133, CSPP1, AGL, POLDIP3, DTWD1, HELLS, CGRRF1, ABCC5, SPG7, TCFL5, DRAM1, DAP3, RACGAP1, QTRT1, PUM1, VHL, NUP98, NOLC1, BORCS5, DDX23, EDC3, BRWD1, SFXN1, SULT1A1, TOR1AIP1, ITGB1, PPP3CB, POLE, COX7B, MBD3, MTO1, NUP160, IL6R, RIC1, MIPEP, PCLAF, NVL, KMT2E, SSR1, PCNX1
Column: mmc2.xlsx-Sheet1-Table_S3A_Validation_of_DEXSeq-called_Alu_exon_changes_using_RT-PCR
Caption: of 20 (80%) Alu exons with more than 2-fold change (Figure 3C; Data S1; **Table S3**)  Table S3. Validation of Alu Exon Changes Using RT-PCR, Related to Figure 3 and Data S1(A and B) Validation of Alu exons that were called as differentially regulated using DEXSeq and conditional thresholding (A, Data S1A) or that are more than 2-fold upregulated in the RNA-seq data (B, Data S1B). The percent PCR change in each HNRNPC knockdown was calculated as the difference of average percent inclusion in knockdown minus wt (Figure 3C). Information on both validated and nonvalidated exons are given.(C) Primer sequences for RT-PCR quantifications of known target exons of TDP-43, TIA/TIAL, PTB/nPTB, and hnRNP A1 (Data S1C)

Paper: PMC3629564
